Source: Rummagene, which extracts columns of genes from supplementary tables. Genes are given as human symbols even where the study used another organism, and not in the table's order.

Genes (212): ABHD12 ACTA1 ADGRV1 ANGPT2 ANKRD1 ANKRD23 ANO3 AQP1 ASIC2 ASIC3 ATAT1 ATOH7 ATP1A2 ATP8A2 BACE1 BAD BAG3 BAK1 BCL10 BDKRB1 BGLAP BMP6 BNIP3 BTG2 CAPN2 CASP1 CASP2 CASP5 CASP8 CASP8AP2 CAV3 CD40 CDH2 CHEK1 CHI3L1 CHRNA10 CHRNA9 CITED2 CLCN6 CNN2 CNTNAP2 COL11A1 COL1A1 CRADD CSRP3 CTNNB1 CXCL10 CXCL12 CXCR4 DAG1 DCANP1 DDR2 DMD DRD2 EDN1 ENG ETV1 F11R FADD FAS FGF2 FOS FOSB FOSL1 FYN GADD45A GATA4 GCLC GDF5 GPI GSN HABP4 HPN HTR2A HTT IGF1R IGFBP2 IHH IL13 IL1B IL33 IRF1 ITGA2 ITGB3 JUP KCNA1 KCNA5 KCNC1 KCNJ2 KCNK2 KCNK4 KCNQ1 KCNQ3 KIAA0319 KIT KRT5 LARGE1 LHFPL5 LRP11 LTBR MAG MAP1B MAP2K4 MAP3K1 MAP3K14 MAP3K2 MAPK14 MAPK3 MAPK8 MBD2 MDK MEIS2 MKKS MMP14 MMP2 MPO MTPN MYD88 NEUROG1 NFKB1 NFKBIA NPPA NRXN1 NRXN2 NTRK1 P2RX3 P2RX7 P2RY1 PDE2A PDZD7 PHF24 PIEZO1 PIEZO2 PIK3CA PJVK PKD1 PKD1L1 PKD1L3 PKD2 PKD2L1 PKD2L2 PKDREJ PLEC POSTN PPL PSPH PTCH1 PTGER4 PTGS2 PTK2 PTK2B PTN RAF1 RELA RETN RPS6KB1 RYR2 SCEL SCN11A SCN1A SCN9A SCX SERPINE2 SHANK3 SLC1A3 SLC26A5 SLC2A1 SLC38A2 SLC8A1 SLC9A1 SLITRK6 SOST SOX9 SRC STAT1 STRA6 STRBP STRC SUN1 TACR1 TCAP THBS1 TIFAB TLR3 TLR4 TLR5 TLR7 TLR8 TMC1 TMC2 TMEM120A TMEM150C TMEM87A TNC TNF TNFRSF10A TNFRSF10B TNFRSF11A TNFRSF1A TNFRSF8 TNFSF14 TRPA1 TRPV4 TTN TUBA1A TXNIP UCN USP53 WHRN WNT11 XPA XPC
Column: 13058_2025_2130_MOESM2_ESM.docx-1-Gene

Genes (260): ABCA13 ACKR1 ACTG2 ADGRD2 ADGRF1 ADH1B ADIPOQ ALDH3A1 ALKAL2 ALX4 ANGPTL7 ANXA3 ANXA8 ANXA8L1 AQP5 ARHGAP40 ASCL1 ASTN1 ATP13A5 BBOX1 BCL11A BLACAT1 BNC1 BPI BRINP1 C10orf90 C1QL2 C4BPA C6orf15 C7 CA6 CADM3 CALML3 CAPN6 CCL19 CCL21 CCN6 CD300LG CDH19 CDH22 CDH3 CDHR1 CEACAM5 CGA CHI3L1 CHI3L2 CHRDL1 CHST9 CIDEA CIDEC CLCA2 CLCA4 CLDN19 CLEC10A CMTM5 CNTNAP3 CNTNAP3B COL17A1 CPLX2 CR2 CRABP1 CRYAB CWH43 CX3CL1 CXCL1 CXCL2 CXCL5 CXCL6 DACT2 DCHS2 DCX DEFB1 DIO1 DSC3 DSG1 DSG3 ECRG4 EDAR EDN3 EGFR ELF5 ELN ERICH5 ETV3L FABP4 FABP7 FAM107A FAT2 FDCSP FERMT1 FGFBP1 FMO2 FOLR1 FOXA1 FOXC1 GABRP GDF10 GJB3 GJB6 GNG13 GPR12 GPR139 GPRIN2 GRIA4 GSTA1 HPSE2 HRCT1 HS3ST4 ID4 IL33 IL34 IRX1 IRX4 ITPRID1 JCHAIN KCNH8 KCNJ16 KCNJ3 KIAA0319 KIT KLK10 KLK11 KLK13 KLK5 KLK6 KLK7 KLK8 KRT14 KRT15 KRT16 KRT17 KRT23 KRT5 KRT6A KRT6B KRT6C KRT81 KRT9 LAMB3 LAMC2 LCN2 LEFTY2 LEMD1 LEP LGALS7B LGR6 LRFN2 LTF LY6D MAPK4 MARCHF4 MEOX1 MGAM2 MMP20 MMP7 MRAP2 MRGPRX3 MS4A1 MUC15 MUC7 MYBPC1 MYL7 MYT1 NGFR NKAIN1 NKX1-2 NPY2R NSG1 NTF4 OBP2B OCA2 OLFM4 OPRPN OSR1 OVCH2 PAK5 PCARE PCOLCE2 PI16 PI3 PIGR PIK3C2G PKP1 PLP1 PPP1R14C PPP1R1B PROM1 PRRT1B PRSS12 PTCHD1 PTN PTPRZ1 PTX3 RARRES1 RERGL RGMA RGR RHCG RIC3 RNASE7 RNF186 ROPN1 ROPN1B S100A2 S100A7 S100B SAA1 SAA2 SBK2 SCARA5 SCEL SERPINB5 SFRP1 SHC4 SLC19A3 SLC27A6 SLC34A2 SLC5A1 SLC6A14 SLC6A15 SLC6A2 SLC7A3 SLCO1A2 SLPI SMR3B SMYD1 SOSTDC1 SOX10 SPHKAP SPIB SPMIP8 SPOCK3 STAC STAC2 SYN2 SYNM SYT8 TACR1 TCEAL2 TCEAL5 TCL1A TCN1 TEX19 TF TFAP2B TGM5 TMEM132C TMPRSS3 TP63 TRARG1 TRIM29 TRPM6 TSLP TTC6 TUNAR UGT8 VGLL1 VTCN1 WIF1 WNT6
Column: 13058_2025_2130_MOESM2_ESM.docx-2-Gene

Genes (50): ALDH3A1 ALKAL2 ALX4 ASCL1 CCL19 CDH19 CEACAM5 CHI3L1 CLCA4 CLEC10A COL17A1 CPLX2 CWH43 CXCL1 CXCL2 ECRG4 FABP7 FDCSP FGFBP1 IL33 JCHAIN KIAA0319 KRT14 KRT15 KRT17 KRT5 LAMB3 LAMC2 LTF MEOX1 MMP7 MRAP2 MS4A1 OSR1 PIGR RARRES1 RNF186 S100B SAA1 SAA2 SFRP1 SLC27A6 SLC7A3 SPIB STAC2 TACR1 TCN1 TEX19 TP63 TSLP
Column: 13058_2025_2130_MOESM2_ESM.docx-3-Gene

Paper: PMC12616973
